Source: Rummagene, which extracts columns of genes from supplementary tables. Genes are given as human symbols even where the study used another organism, and not in the table's order.

Genes (20): ATP13A2, CHCHD2, DNAJC13, DNAJC6, EIF4G1, FBXO7, GBA1, GIGYF2, HTRA2, LRRK2, MAPT, PARK7, PINK1, PLA2G6, PRKN, SNCA, SYNJ1, UCHL1, VPS13C, VPS35
Column: fnins-13-00894.nxml--Gene_name
Caption: Clinical manifestations and genetic, molecular and environmental factors characteristics of Parkinson’s disease (PD). See **Table 1**  Classification of genes associated with familial forms of Parkinson’s diseasePARK 1 or PARK4PARK3PARK5PARK8PARK13PARK17PARK18PARK21PARK22PARK2PARK6PARK7PARK9PARK11PARK14PARK15PARK19PARK20PARK23PARK10PARK12PARK16–

Genes (17): ATP13A2, CHCHD2, DNAJC13, DNAJC6, EIF4G1, FBXO7, GIGYF2, HTRA2, LRRK2, PARK7, PINK1, PLA2G6, PRKN, SYNJ1, UCHL1, VPS13C, VPS35
Column: fnins-13-00894.nxml--Gene_symbol

Paper: PMC6748355
